Paper: PMC11432491
Gene lists read by software from the paper's tables and supplementary files (Rummagene). Names were converted to human gene symbols, whatever the organism studied; row order is not kept.

Column: ijms-25-09935.nxml-Table_2-Comparison
Genes (6): AFM, AGT, HBB, LRG1, LUM, SERPINF1
